Source: Rummagene, which extracts columns of genes from supplementary tables. Genes are given as human symbols even where the study used another organism, and not in the table's order.

Genes (2121): A4GALT, AAAS, AARS1, AARS2, AASS, ABCA1, ABCA7, ABCB1, ABCB11, ABCB7, ABCC1, ABCC2, ABCC5, ABCC8, ABCD1, ABCG1, ABCG2, ABCG5, ABCG8, ACACA, ACAD10, ACAD11, ACAD8, ACAD9, ACADL, ACADM, ACADS, ACADSB, ACADVL, ACAT1, ACAT2, ACE, ACHE, ACLY, ACO1, ACO2, ACOX1, ACP1, ACP2, ACP3, ACP5, ACTA1, ACTB, ACTG1, ACTN3, ACTN4, ADA, ADAM10, ADAM17, ADAMTS13, ADAR, ADCY10, ADCYAP1, ADCYAP1R1, ADH5, ADI1, ADIPOQ, ADK, ADM, ADORA1, ADORA2A, ADPGK, ADRB2, AFG1L, AFG3L2, AFP, AGK, AGL, AGPS, AGRP, AGT, AGTR1, AGTR2, AGXT, AGXT2, AIF1, AIFM1, AIMP1, AJUBA, AK1, AK2, AKR1A1, AKR1B1, AKR1C2, AKR1D1, AKT1, AKT2, ALAD, ALAS2, ALB, ALDH18A1, ALDH1A1, ALDH1A3, ALDH1B1, ALDH2, ALDH3A2, ALDH4A1, ALDH5A1, ALDH6A1, ALDH7A1, ALDH9A1, ALDOA, ALDOB, ALDOC, ALG1, ALG12, ALG2, ALG3, ALG6, ALK, ALOX12B, ALPL, ALPP, ALYREF, AMACR, AMBP, AMPD1, AMPD2, AMPD3, AMT, ANGPT1, ANGPT2, ANO5, ANPEP, ANXA11, ANXA2, ANXA5, AOC1, AP4B1, APAF1, APLN, APOA1, APOA5, APOB, APOC3, APOE, APOH, APOO, APOOL, APP, APRT, APTX, AQP1, AR, ARG1, ARG2, ARHGAP5, ARMS2, ARNT, ARSA, ASIC1, ASL, ASS1, ATAD3A, ATAD3C, ATF5, ATIC, ATL1, ATM, ATOX1, ATP13A2, ATP1A1, ATP1A3, ATP23, ATP2B2, ATP2C2, ATP5F1A, ATP5F1B, ATP5F1D, ATP5F1E, ATP5IF1, ATP5MC1, ATP5MC2, ATP5MC3, ATP5ME, ATP5MF, ATP5MJ, ATP5MK, ATP5PB, ATP5PD, ATP5PF, ATP5PO, ATP6V0A1, ATP7A, ATP7B, ATPAF1, ATPAF2, ATRX, ATXN10, AUH, AURKA, AVP, AXL, B2M, B3GALNT2, B4GALT1, B4GALT2, B4GAT1, BACH1, BAK1, BAX, BCAT2, BCDIN3D, BCHE, BCKDHA, BCKDHB, BCL11A, BCL2, BCL2L1, BCL2L11, BCL6, BCS1L, BDNF, BECN1, BGLAP, BIN1, BIRC5, BLOC1S3, BLVRB, BLZF1, BMAL1, BMP1, BMP2, BMP6, BMP7, BNIP3, BOK, BOLA3, BPGM, BPI, BRAF, BRCA1, BSG, BTD, BTN1A1, C19orf12, C1GALT1C1, C1QBP, C2, C3, C4A, C4B, C4BPA, C5, C5orf15, CA2, CA4, CA5A, CA9, CACNA1A, CACNA1C, CACNA1S, CALCA, CALR, CAMKMT, CAPN3, CARS2, CASK, CASP1, CASP3, CASP6, CASP7, CASP8, CASP9, CASR, CAT, CAV1, CAV3, CBL, CBLIF, CBS, CCK, CCL17, CCL2, CCL3, CCL5, CCN6, CCNA2, CCNB1, CCND1, CCND3, CCNG2, CD14, CD163, CD19, CD274, CD34, CD36, CD38, CD3E, CD4, CD40, CD40LG, CD44, CD46, CD55, CD59, CD63, CD79A, CD8A, CDA, CDAN1, CDH1, CDH2, CDIN1, CDK1, CDK4, CDK5, CDK5RAP1, CDK6, CDKL5, CDKN1A, CDKN2A, CDKN2B, CDKN3, CEACAM3, CEACAM5, CEACAM7, CEBPA, CEBPB, CEL, CENPL, CEP89, CES1, CFAP410, CFB, CFH, CFHR1, CFHR3, CFHR5, CFI, CFLAR, CFTR, CGA, CGB3, CGB5, CGB7, CHAT, CHCHD1, CHCHD10, CHCHD2, CHCHD3, CHCHD4, CHCHD6, CHCHD7, CHDH, CHEK2, CHGA, CHI3L1, CHIT1, CHKA, CHKB, CHRM1, CHRNE, CHST6, CHUK, CISD2, CITED2, CKB, CKM, CKMT1B, CKMT2, CLCN5, CLCN7, CLDN1, CLN8, CLPB, CLPP, CLPX, CLU, CLUH, CMC1, CNDP2, COA1, COA3, COA4, COA5, COA6, COA7, COA8, COASY, COG4, COG8, COL4A1, COL4A2, COL9A1, COL9A2, COL9A3, COQ10A, COQ10B, COQ2, COQ3, COQ4, COQ5, COQ6, COQ7, COQ8A, COQ8B, COQ9, COX10, COX11, COX14, COX15, COX16, COX17, COX18, COX19, COX20, COX4I1, COX4I2, COX5A, COX5B, COX6A1, COX6A2, COX6B1, COX6C, COX7A1, COX7A2, COX7A2L, COX7B, COX7C, COX8A, COXFA4, COXFA4L2, CP, CPOX, CPQ, CPS1, CPT1A, CPT2, CR1, CR2, CRAT, CREB1, CREBBP, CREM, CRH, CRP, CRPPA, CRYAB, CRYZ, CS, CSF1, CSF1R, CSF2, CSF2RA, CSF3, CSH1, CSH2, CSN1S1, CSN2, CSN3, CSRP3, CST3, CTLA4, CTNNB1, CTSB, CTSD, CTSG, CUBN, CUL2, CXCL1, CXCL10, CXCL2, CXCL8, CXCL9, CXCR3, CXCR4, CYB5A, CYB5R3, CYBA, CYBB, CYC1, CYCS, CYP11A1, CYP1A1, CYP1A2, CYP27A1, CYP2C19, CYP2C9, CYP2D6, CYP2E1, CYP2U1, CYP3A4, CYP3A5, CYP3A7, CYP7B1, D2HGDH, DAG1, DAO, DAP3, DARS1, DARS2, DBH, DBT, DDAH2, DDC, DDHD1, DDHD2, DDIT3, DDR1, DECR1, DELE1, DENR, DES, DGAT1, DGKE, DGUOK, DHFR, DHODH, DHRS9, DHX30, DIABLO, DIAPH3, DIO1, DIO2, DIO3, DISC1, DLAT, DLD, DLG4, DMAC1, DMAC2, DMD, DMGDH, DMTN, DNA2, DNAH8, DNAJA3, DNAJC19, DNAJC30, DNASE1, DNM1, DNM1L, DNM2, DNMT1, DNMT3A, DNTT, DOLK, DPAGT1, DPP3, DPP4, DPYS, DRD2, DRD3, DRD4, DRP2, DSPP, DTNBP1, DTYMK, DYSF, EARS2, ECHDC2, ECHS1, ECM1, ECSIT, EDN1, EDN3, EDNRA, EEF2, EEF2K, EGF, EGFR, EGLN1, EGLN2, EGLN3, EGR1, EHMT2, EIF2AK4, EIF2B5, EIF2S1, EIF4E, EIF4EBP1, EIF6, ELAC2, ELANE, ELF5, ELN, ELOB, ELOC, EME2, ENDOG, ENO1, ENO2, ENO3, EP300, EPAS1, EPB41, EPB42, EPHA3, EPM2A, EPO, EPRS1, EPX, ERAL1, ERBB2, ERBB3, ERBB4, ERCC6, ERP27, ESR1, ESR2, ESRRA, ETFA, ETFB, ETFDH, ETFRF1, ETHE1, ETS1, ETV6, EXD2, F10, F12, F2, F2RL1, F3, F5, F8, F9, FA2H, FAAP100, FABP12, FABP2, FABP3, FABP4, FADD, FADS1, FADS2, FADS3, FANCI, FARS2, FAS, FASLG, FASN, FASTK, FASTKD1, FASTKD2, FASTKD5, FBLN1, FBP1, FBP2, FBXL4, FCER2, FCGR3A, FDX1, FDX2, FDXR, FGA, FGF2, FGF21, FGF8, FGFR1, FGFR2, FGFR3, FGR, FH, FHIT, FIBP, FIS1, FKRP, FKTN, FLAD1, FLCN, FLI1, FLNA, FLNC, FLT1, FLT3, FMC1, FMR1, FN1, FOLR1, FOS, FOXB1, FOXH1, FOXK1, FOXK2, FOXM1, FOXO1, FOXO3, FOXRED1, FSHR, FTO, FUCA1, FXN, G6PC1, G6PD, GAA, GAD1, GAL, GALC, GALK1, GALNT1, GALNT2, GALT, GAMT, GAPDH, GAPDHS, GARS1, GAS1, GAST, GATA1, GATA2, GATB, GATC, GATM, GBE1, GC, GCDH, GCG, GCK, GCKR, GCLC, GCSH, GDAP1, GDAP1L1, GDF15, GDNF, GFAP, GFER, GFM1, GFM2, GGA2, GGT1, GH1, GHR, GHRH, GHRL, GJA1, GJB2, GJC2, GK, GK2, GLA, GLDC, GLO1, GLRX5, GLS, GLS2, GLUD1, GLUD2, GLUL, GMPPA, GNAS, GNE, GNPDA1, GNPDA2, GNRH1, GOT1, GOT2, GP1BA, GPD1, GPHN, GPI, GPT, GPX2, GPX3, GPX4, GPX5, GPX6, GPX7, GPX8, GRHPR, GRIA1, GRIN2A, GRIN2B, GRM5, GRP, GRSF1, GSK3B, GSR, GSTP1, GTF2H1, GTPBP1, GTPBP3, GTPBP6, GUSB, GYG2, GYS1, GYS2, GZMB, GZMM, H2AC14, H2AC18, H2AC20, H2BC1, H2BC21, H3-3B, H3C12, H3C13, H4C16, H4C6, H4C9, H6PD, HACE1, HADH, HADHA, HADHB, HAGH, HAGHL, HAMP, HAO1, HAO2, HARS2, HBA1, HBB, HBG2, HBS1L, HCAR1, HCCS, HCFC1, HDAC1, HDAC2, HDAC3, HDAC9, HEPH, HGF, HIBCH, HIF1A, HIF1AN, HIF3A, HIGD1A, HIGD2A, HJV, HK1, HK2, HK3, HLA-DRB1, HLA-G, HLCS, HLTF, HMBS, HMGB1, HMGCL, HMGCR, HMGCS1, HMGCS2, HMOX1, HNF1A, HNF4A, HNRNPA1, HNRNPA2B1, HNRNPD, HNRNPU, HOGA1, HOMER1, HP, HPDL, HPRT1, HPS5, HRAS, HRG, HRH1, HRH2, HS6ST2, HSCB, HSD17B10, HSD17B4, HSF1, HSP90AA1, HSP90AB1, HSPA12A, HSPA1A, HSPA2, HSPA4, HSPA5, HSPA8, HSPA9, HSPB1, HSPD1, HSPE1, HSPG2, HTR2A, HTR3A, HTRA1, HTRA2, HTT, HYAL1, HYCC1, IAPP, IARS1, IARS2, IBA57, IBSP, ICAM1, ID2, IDH1, IDH2, IDH3A, IDH3B, IDO1, IDS, IDUA, IFI27, IFIH1, IFNA1, IFNA2, IFNB1, IFNG, IFT56, IGF1, IGF1R, IGF2, IGF2BP2, IGF2R, IGFBP1, IGFBP2, IGFBP3, IGFBP5, IGFBP6, IGH, IKBKG, IL10, IL11, IL12B, IL12RB1, IL13, IL17A, IL17F, IL18, IL18R1, IL18RAP, IL19, IL1A, IL1B, IL1R1, IL1RAPL2, IL1RN, IL2, IL23A, IL23R, IL24, IL2RA, IL2RB, IL3, IL4, IL5, IL6, IL6R, IMMT, INF2, INPP5E, INS, INSR, INTS2, IRAK1, IRF4, ISCA1, ISCA2, ISCU, ITGA2B, ITGA3, ITGA4, ITGAM, ITGB1, ITGB2, ITIH4, ITPR1, IVD, JAK2, JUN, KARS1, KAT14, KAT6B, KCNA5, KCND2, KCNH2, KCNH5, KCNJ10, KCNJ11, KCNJ5, KCNK1, KCNN4, KCNQ1, KCNQ2, KDM1A, KDR, KGD4, KIF1B, KIF23, KIF5A, KIF5B, KISS1, KIT, KITLG, KLF1, KLF4, KLK3, KLK6, KLRK1, KNG1, KRAS, KRIT1, KRT14, KRT18, KRT19, KY, KYAT1, L1CAM, L2HGDH, LACTB, LALBA, LAMA2, LAMP2, LAP3, LARGE1, LARS1, LARS2, LCK, LCN1, LCN2, LDHA, LDHAL6A, LDHAL6B, LDHB, LDHC, LDHD, LDLR, LEP, LEPR, LETM1, LGALS1, LGALS3, LGALS4, LGALS9, LHCGR, LIAS, LIF, LIMD1, LIN28B, LIPA, LIPE, LIPT1, LIPT2, LMBRD1, LMNA, LMNB2, LMO1, LMOD1, LONP1, LOX, LOXL3, LPGAT1, LPIN1, LPL, LPO, LRFN4, LRP12, LRP2, LRPPRC, LTA, LTF, LY96, LYRM4, LYRM7, LYRM9, LYST, MADCAM1, MAF, MALSU1, MAOA, MAOB, MAP2, MAP2K1, MAP3K3, MAP3K7, MAPK1, MAPK10, MAPK14, MAPK3, MAPK8, MAPT, MARS1, MARS2, MB, MBL2, MBP, MBTPS1, MCAT, MCCC1, MCCC2, MCEE, MCL1, MCPH1, MCU, MDH1, MDH1B, MDH2, MDM2, ME1, MECP2, MECR, MED1, MET, MFF, MFGE8, MFN1, MFN2, MFSD8, MGAM, MGME1, MGMT, MGST1, MIA, MICOS13, MICU1, MICU2, MIEF1, MIEF2, MIF, MIP, MIPEP, MITD1, MKI67, MLANA, MLDHR, MLIP, MLN, MLXIPL, MLYCD, MMAA, MMAB, MMACHC, MMADHC, MME, MMP1, MMP14, MMP2, MMP3, MMP8, MMP9, MMUT, MOCS1, MOCS2, MORC2, MPC1, MPC2, MPI, MPL, MPO, MPV17, MRM1, MRM2, MRM3, MRPL1, MRPL10, MRPL12, MRPL23, MRPL24, MRPL3, MRPL33, MRPL34, MRPL36, MRPL38, MRPL39, MRPL40, MRPL44, MRPL45, MRPL48, MRPL50, MRPL51, MRPL52, MRPL58, MRPS12, MRPS14, MRPS16, MRPS18A, MRPS18B, MRPS2, MRPS22, MRPS23, MRPS25, MRPS26, MRPS27, MRPS28, MRPS30, MRPS34, MRPS5, MRPS7, MRRF, MSRA, MSS51, MSTO1, MT-ATP6, MT-ATP8, MT-CO1, MT-CO2, MT-CO3, MT-CYB, MT-ND1, MT-ND2, MT-ND3, MT-ND4, MT-ND4L, MT-ND5, MT-ND6, MTCH2, MTERF1, MTERF2, MTERF3, MTERF4, MTFMT, MTG1, MTG2, MTHFD1, MTHFD1L, MTHFD2, MTHFR, MTIF2, MTIF3, MTO1, MTOR, MTPAP, MTR, MTRES1, MTRF1, MTRF1L, MTRFR, MUC1, MUC16, MUSK, MVK, MYB, MYBPC3, MYC, MYCN, MYH6, MYL1, MYL3, MYO9A, MYOT, NAA10, NACC1, NADK2, NAGA, NAGLU, NAGS, NARS1, NARS2, NAXD, NAXE, NBAS, NCAM1, NCAPH2, NCF2, NCF4, NCOR2, NDC1, NDRG1, NDRG3, NDUFA1, NDUFA10, NDUFA11, NDUFA12, NDUFA13, NDUFA2, NDUFA3, NDUFA5, NDUFA6, NDUFA7, NDUFA8, NDUFA9, NDUFAB1, NDUFAF1, NDUFAF2, NDUFAF3, NDUFAF4, NDUFAF5, NDUFAF6, NDUFAF7, NDUFAF8, NDUFB1, NDUFB10, NDUFB11, NDUFB2, NDUFB3, NDUFB4, NDUFB5, NDUFB6, NDUFB7, NDUFB8, NDUFB9, NDUFC1, NDUFC2, NDUFC2-KCTD14, NDUFS1, NDUFS2, NDUFS3, NDUFS4, NDUFS5, NDUFS6, NDUFS7, NDUFS8, NDUFV1, NDUFV2, NDUFV3, NES, NEUROD1, NF1, NFE2L2, NFKB1, NFKBIA, NFS1, NFU1, NGF, NGLY1, NINJ1, NKX2-5, NLRP12, NLRP3, NLRX1, NME1, NME2, NMNAT1, NOA1, NOS1, NOS2, NOS3, NOTCH1, NOTCH3, NPC1, NPM1, NPPA, NPPB, NPY, NQO1, NR0B1, NR1H2, NR1H3, NR1I2, NR3C1, NR3C2, NRF1, NRP1, NSUN2, NSUN3, NSUN4, NT5C3A, NTF3, NTRK1, NTRK3, NUBPL, NUDT14, NUDT6, NUP107, NUP133, NUP153, NUP155, NUP160, NUP188, NUP205, NUP210, NUP214, NUP35, NUP37, NUP42, NUP43, NUP50, NUP54, NUP58, NUP62, NUP85, NUP88, NUP93, NUP98, OAS2, OAT, OBSCN, OCLN, OCRL, ODC1, OGDH, OLAH, OMA1, OPA1, OPA3, OPRD1, OPRK1, OPRM1, OR51E2, ORAI1, OSGEPL1, OSTM1, OTC, OXA1L, OXCT1, OXT, OXTR, P2RX7, P4HB, PABPN1, PAH, PALB2, PAM16, PANK1, PANK2, PAPPA, PARK7, PARL, PARP1, PARS2, PAX6, PC, PCCA, PCCB, PCK1, PCK2, PCNA, PDE2A, PDE3A, PDE3B, PDE4A, PDE4D, PDE5A, PDE7A, PDGFRA, PDGFRB, PDHA1, PDHB, PDHX, PDK1, PDK2, PDK3, PDK4, PDP1, PDP2, PDPR, PDSS1, PDSS2, PDYN, PDZD9, PEMT, PER2, PET100, PET117, PEX1, PEX16, PEX2, PF4, PFKFB1, PFKFB2, PFKFB3, PFKFB4, PFKL, PFKM, PFKP, PGAM1, PGAM2, PGAM5, PGD, PGK1, PGK2, PGLYRP1, PGM1, PGM2L1, PGM3, PGP, PGR, PHB2, PHGDH, PHKA1, PHKA2, PHKB, PHKG2, PHOX2B, PIEZO1, PIGA, PIK3C2A, PIK3CA, PIK3CB, PIK3CG, PIK3R1, PINK1, PITRM1, PKLR, PKM, PLA2G2A, PLA2G2E, PLA2G6, PLAT, PLAU, PLEC, PLG, PLIN2, PLK1, PLP1, PLPBP, PMM2, PMPCA, PMPCB, PNCK, PNKD, PNP, PNPLA2, PNPLA3, PNPLA8, PNPO, PNPT1, POLB, POLG, POLG2, POLGARF, POLI, POLR3A, POLR3B, POLRMT, POM121, POM121C, POMC, POMGNT1, POMGNT2, POMK, POMT1, POMT2, POR, POU5F1, PPA2, PPARA, PPARG, PPARGC1A, PPARGC1B, PPBP, PPCS, PPIF, PPIG, PPOX, PPP1R3B, PPP2CA, PPP2CB, PPP2R1A, PPP2R1B, PPP2R5D, PPT1, PQBP1, PRDX2, PRDX3, PRDX5, PREP, PREPL, PRF1, PRICKLE1, PRIMA1, PRIMPOL, PRKAA2, PRKAB1, PRKACA, PRKACB, PRKACG, PRKAG2, PRKAG3, PRKCA, PRKG1, PRKN, PRL, PRLH, PRLHR, PRLR, PRMT1, PRNP, PROCR, PRODH, PROM1, PRORP, PRPS1, PRRT2, PRSS12, PSAP, PSEN1, PSEN2, PSG2, PSMA1, PSMA2, PSMA3, PSMA4, PSMA5, PSMA6, PSMA7, PSMA8, PSMB1, PSMB10, PSMB11, PSMB2, PSMB3, PSMB4, PSMB5, PSMB6, PSMB7, PSMB8, PSMB9, PSMC1, PSMC2, PSMC3, PSMC4, PSMC5, PSMC6, PSMD1, PSMD10, PSMD11, PSMD12, PSMD13, PSMD14, PSMD2, PSMD3, PSMD4, PSMD5, PSMD6, PSMD7, PSMD8, PSMD9, PSME1, PSME2, PSME3, PSME4, PSMF1, PSMG2, PTCD1, PTCD2, PTCD3, PTEN, PTGS1, PTGS2, PTH, PTHLH, PTK2, PTPN1, PTPN11, PTPRC, PUS1, PVALB, PXDN, PXDNL, PYCR1, PYCR2, PYCR3, PYGL, PYGM, PYY, QARS1, QDPR, QRSL1, RAB11A, RABEP2, RAC1, RAC3, RACGAP1, RAE1, RAF1, RANBP2, RARS1, RARS2, RB1, RBFA, RBP1, RBP4, RBX1, RECK, RECQL4, REEP1, RELA, REN, RETN, REXO2, RHAG, RHCE, RHD, RHOT1, RIGI, RIMKLA, RIMKLB, RIPK1, RMND1, RNASE3, RNASEH1, RNASEH2C, RNASET2, RPIA, RPL23A, RPL8, RPN2, RPS14, RPS27A, RPS3, RPS6, RPS6KB1, RPSA, RPTOR, RPUSD4, RRAGC, RRM2B, RTN4IP1, RUNX1, RUNX2, RXYLT1, RYR1, S100B, SACS, SAMHD1, SAMM50, SARDH, SARS2, SAT1, SATB1, SBF1, SCD, SCN1A, SCN2A, SCN4A, SCN5A, SCO1, SCO2, SDHA, SDHAF1, SDHAF2, SDHAF3, SDHAF4, SDHB, SDHC, SDHD, SEC13, SEC23B, SEH1L, SELE, SELENON, SELL, SELP, SEM1, SEPSECS, SERAC1, SERPINA1, SERPINA3, SERPINA7, SERPINC1, SERPINE1, SERPINF1, SETD2, SETDB1, SFTPB, SFTPD, SFXN1, SFXN2, SFXN3, SFXN4, SGCB, SHBG, SHH, SHMT2, SI, SIGMAR1, SIL1, SIRT1, SIRT3, SIRT4, SIX1, SKP1, SKP2, SLC11A2, SLC12A1, SLC13A3, SLC15A1, SLC15A2, SLC16A1, SLC16A2, SLC16A3, SLC16A4, SLC16A5, SLC16A7, SLC16A8, SLC17A5, SLC17A6, SLC18A2, SLC19A1, SLC19A2, SLC19A3, SLC1A2, SLC1A3, SLC22A1, SLC22A12, SLC22A13, SLC22A2, SLC22A3, SLC22A4, SLC22A5, SLC25A1, SLC25A10, SLC25A11, SLC25A12, SLC25A13, SLC25A15, SLC25A19, SLC25A20, SLC25A21, SLC25A22, SLC25A26, SLC25A27, SLC25A3, SLC25A31, SLC25A32, SLC25A38, SLC25A4, SLC25A42, SLC25A46, SLC25A53, SLC26A1, SLC28A1, SLC29A1, SLC2A1, SLC2A2, SLC2A3, SLC2A4, SLC30A2, SLC31A1, SLC33A1, SLC37A2, SLC37A4, SLC39A4, SLC39A8, SLC3A1, SLC4A1, SLC4A4, SLC52A1, SLC52A2, SLC52A3, SLC5A1, SLC5A12, SLC5A2, SLC5A5, SLC5A8, SLC6A1, SLC6A2, SLC6A3, SLC6A4, SLC6A8, SLC7A11, SLC7A5, SLC7A7, SLC7A9, SLC8B1, SLC9A1, SLC9A3, SLCO1B1, SLCO2A1, SLIRP, SLPI, SMAD4, SMARCA4, SMIM31, SMN1, SMN2, SNCA, SND1, SNX27, SOCS1, SOCS2, SOCS3, SOD1, SOD2, SORD, SP1, SP2, SP3, SPARC, SPART, SPAST, SPG11, SPG7, SPP1, SPTA1, SPTB, SQOR, SQSTM1, SRA1, SRC, SREBF1, SREBF2, SRSF2, SSBP1, SST, ST3GAL4, ST6GAL1, STAR, STAT1, STAT2, STAT3, STAT4, STAT5A, STAT5B, STC1, STIM1, STX11, STX2, STXBP2, SUCLA2, SUCLG1, SUCLG2, SULT1A3, SULT2B1, SUOX, SUPV3L1, SURF1, SV2A, SYNJ1, SYP, TAC3, TACO1, TACR1, TAFAZZIN, TALDO1, TANGO2, TARDBP, TARS2, TAS2R14, TAT, TBC1D24, TBCD, TCF4, TCF7L2, TCIRG1, TCN1, TCN2, TEFM, TERT, TET2, TF, TFAM, TFAP2A, TFB1M, TFB2M, TFPT, TFR2, TFRC, TG, TGFA, TGFB1, TGFB2, TGFBR2, TH, THBD, THBS1, THPO, THRA, THRB, THRSP, TIGAR, TIMM10, TIMM17A, TIMM21, TIMM22, TIMM44, TIMM50, TIMM8A, TIMM8B, TIMM9, TIMMDC1, TIMP1, TIMP2, TJP1, TK1, TK2, TKFC, TKT, TKTL1, TKTL2, TLR2, TLR4, TLR9, TMEM126A, TMEM126B, TMEM127, TMEM165, TMEM177, TMEM186, TMEM242, TMEM65, TMEM70, TMPRSS11B, TNC, TNF, TNFRSF11A, TNFRSF11B, TNFRSF13B, TNFRSF1A, TNFRSF8, TNFSF10, TNFSF11, TNFSF13B, TNNI3, TNNT2, TOMM20, TOMM22, TOMM40, TOMM5, TOMM6, TOMM7, TOMM70, TOP1MT, TP53, TP73, TPD52-MRPS28, TPI1, TPK1, TPM3, TPPP3, TPR, TRAP1, TRAPPC12, TRDN, TRH, TRIM33, TRIM35, TRIT1, TRMT10C, TRMT5, TRMU, TRNT1, TRPC1, TRPC5, TRPC6, TRPC7, TRPV1, TSEN2, TSEN54, TSFM, TSPO, TST, TTC19, TTC9, TTR, TUBB3, TUBGCP6, TUFM, TUG1, TWF2, TWNK, TXN, TXN2, TYK2, TYMP, TYR, UBA52, UBB, UBC, UBE2D1, UBE2D2, UBE2D3, UCN, UCP1, UCP2, UCP3, UEVLD, UGP2, UGT1A1, ULBP1, UMPS, UNC13D, UNG, UPB1, UQCC1, UQCC2, UQCC3, UQCR10, UQCR11, UQCRB, UQCRC1, UQCRC2, UQCRFS1, UQCRH, UQCRQ, USB1, USF2, USP1, VAC14, VARS1, VARS2, VCAM1, VCP, VDAC1, VDAC2, VDR, VEGFA, VHL, VIM, VIP, VIPAS39, VPS13A, VPS13C, VPS13D, VPS33B, VTN, VWF, WARS2, WDR4, WDR45, WFS1, WT1, WTIP, WWOX, WWTR1, XBP1, XDH, XIAP, XK, XPNPEP3, XPO1, XPO5, XRCC6, YAP1, YARS1, YARS2, YBEY, YME1L1, YWHAE, YWHAH, YWHAZ, YY1, ZAP70, ZBTB7B, ZEB2, ZFYVE26, ZNF746, ZNFX1, ZZZ3
Column: 12885_2025_14319_MOESM7_ESM.xlsx-Sheet1-Lactate

Genes (206): AAAS, ADPGK, AJUBA, ALDH18A1, ALDOA, ALDOB, ALDOC, ALOX12B, ARG1, ARHGAP5, ARNT, BPGM, BSG, CA9, CCL2, CD3E, CD4, CITED2, CREBBP, CUL2, CXCL1, CXCL9, EGLN1, EGLN2, EGLN3, ELOB, ELOC, ENO1, ENO2, ENO3, EP300, EPAS1, EPO, GAPDH, GAPDHS, GCK, GCKR, GLS, GLS2, GLUD1, GLUD2, GLUL, GNPDA1, GNPDA2, GOT2, GPI, HIF1A, HIF1AN, HIF3A, HIGD1A, HK1, HK2, HK3, IFNG, IL12B, IL12RB1, IL17A, IL17F, IL18, IL18R1, IL18RAP, IL19, IL1B, IL2, IL23A, IL23R, IL24, IL6, ITGA3, JAK2, KYAT1, LIMD1, MCPH1, MPO, NDC1, NFKB1, NFKBIA, NOS2, NUP107, NUP133, NUP153, NUP155, NUP160, NUP188, NUP205, NUP210, NUP214, NUP35, NUP37, NUP42, NUP43, NUP50, NUP54, NUP58, NUP62, NUP85, NUP88, NUP93, NUP98, OAT, PFKFB1, PFKFB2, PFKFB3, PFKFB4, PFKL, PFKM, PFKP, PGAM1, PGAM2, PGK1, PGK2, PGM2L1, PGP, PIK3CA, PIK3R1, PKLR, PKM, POM121, POM121C, PPP2CA, PPP2CB, PPP2R1A, PPP2R1B, PPP2R5D, PRKACA, PRKACB, PRKACG, PSMA1, PSMA2, PSMA3, PSMA4, PSMA5, PSMA6, PSMA7, PSMA8, PSMB1, PSMB10, PSMB11, PSMB2, PSMB3, PSMB4, PSMB5, PSMB6, PSMB7, PSMB8, PSMB9, PSMC1, PSMC2, PSMC3, PSMC4, PSMC5, PSMC6, PSMD1, PSMD10, PSMD11, PSMD12, PSMD13, PSMD14, PSMD2, PSMD3, PSMD4, PSMD5, PSMD6, PSMD7, PSMD8, PSMD9, PSME1, PSME2, PSME3, PSME4, PSMF1, PYCR1, PYCR2, PYCR3, RAE1, RANBP2, RBX1, RELA, RIMKLA, RIMKLB, RPS27A, SEC13, SEH1L, SEM1, SLC16A1, SLC16A3, SLC16A7, SLC16A8, SOCS3, STAT1, STAT3, STAT4, STAT5A, TNF, TPI1, TPR, TYK2, UBA52, UBB, UBC, UBE2D1, UBE2D2, UBE2D3, VEGFA, VHL, WTIP
Column: 12885_2025_14319_MOESM7_ESM.xlsx-Sheet1-previous_literature

Paper: PMC12096505 (part 1 of 2)
